Paper: PMC9536082
Gene lists read by software from the paper's tables and supplementary files (Rummagene). Names were converted to human gene symbols, whatever the organism studied; row order is not kept.

Column: 40104_2022_762_MOESM1_ESM.docx-1-Genes1; 40104_2022_Article_762.nxml--Genes
Caption: by the Nanjing Agricultural University Animal Care and Use Committee (Nanjing, Jiangsu Province, China) (SYXK20**1**)  Additional file 1: Table S1. Dietary composition and nutrient levels. Table S2. Primer sequences are used for real-time PCR analysis. Table S3. KEGG pathway enrichment of DEGs
Genes (7): CXCL10 FABP1 LTA PIGR SLC5A8 TFF2 TNFRSF13C
